Paper: PMC8159845 (part 2 of 2)
Source: Rummagene, which extracts columns of genes from supplementary tables. Genes are given as human symbols even where the study used another organism, and not in the table's order.

Column: 12020_2020_2523_MOESM6_ESM.xlsx-diff_B_NC-Unnamed_1
Caption: in platelets of healthy individuals compared to patients with TA (Table S3), PTC (Table **S4**)  Supplementary Table S4
Genes (790): PML, PCTP, LDLRAP1, NCF2, PPP2CA, NEMF, TYMP, MAML3, SNX27, FNIP1, RHOT2, GBP1, ASAP2, GSR, COQ10B, P2RY13, STK25, CDIPT, PLD4, DNM2, CREG1, RIN2, DAPP1, EIF2S3, DOCK5, BPTF, KLHDC2, PDGFC, TYK2, FARS2, SIN3B, ANAPC13, NOP53, PPP6R3, IFI16, PRXL2B, G0S2, CDK17, RNASET2, DPP7, RIN3, PER1, FHL3, PHYKPL, PAN3, ALKBH5, MX2, SMYD2, SUN2, EAF2, TRAPPC3, FCGR3B, RNF11, SRSF6, GYPC, CCL4L2, SYMPK, TMEM154, MAP2K1, CISD2, RAB1B, IMPDH1, PLXNB3, PHF1, SPCS2, ETNK1, AP5Z1, PAFAH1B2, TJP2, LRRC8B, KBTBD2, USP47, SLC43A2, XBP1, LUC7L3, SUGT1, SEC61A1, RREB1, RNASE6, JCHAIN, HK3, PEDS1, NSL1, SCAF11, KIAA1586, C12orf75, SKA2, IFIT1, LYL1, CCDC69, PRDX2, ENTPD6, TMC8, FAM110A, GAK, MYADM, HNRNPUL1, PLSCR1, PPP1R12A, DENND5A, DCLRE1A, FAM204A, CIRSR, PPT1, TSPYL1, TM7SF3, ARPC5L, PRR7, EEF2, CDKN2D, GAS2L1, GAPT, HNRNPH2, ARSA, FAM120A, PDS5B, PPP3CA, SEC62, USF2, SPOP, MAP4K4, CD53, PIK3R1, CAMTA2, RNF13, CD69, RBM6, PRXL2C, MTCH1, TNIP1, GNB2, MED15, BCL10, ZDHHC7, CTTN, ZC3HAV1L, SERPINE1, MGAT5, SELL, RAB11B, PSMA4, OR2W3, AEBP2, SF3A2, ATP6V1D, AGBL5, SRSF9, RNF166, H4C9, PSME3IP1, RNF187, TRABD, PTPA, TOP1, USF3, CLEC2D, MFSD2B, FFAR2, SNRPN, FPR2, COTL1, TBC1D20, PCBP1, KMT2A, LARP1, OGFR, DEF6, SDHC, EIF3E, FCRLA, RDX, CCDC18, ARPC5, CASP1, ARF5, AP2A1, MYC, STAU2, SRC, TBL1XR1, RHOH, TOR1AIP2, BARD1, SNN, FAAP20, TMEM59, DIMT1, PPDPF, GLUD1, ZFP36, SAP18, HPCAL1, RAP2C, AHSP, TOB1, TMEM248, GRK6, SLC66A2, YBX3, CMTM3, GOLPH3, PRPS2, SH2D2A, MICAL1, MYO1C, MAP1B, SELENOK, ABTB1, SEPTIN1, SCAP, VPS26A, RBPMS2, TGFB1, PPP3CC, LTA4H, PITPNC1, NCOA1, ITGA2B, VPS29, NEK7, LCOR, ARID4A, FAM20B, ZC3HAV1, MED13, AQP10, BAG1, HVCN1, RBM25, ANKRD33B, UNC93B1, OASL, GCA, SLC44A2, AQP9, SNRNP70, FPGS, ITPK1, CEP162, PARP6, SORL1, DCUN1D1, PNKD, MOB2, BAZ1A, MINK1, UBE2R2, CDC42, BPGM, UACA, DECR1, CLPTM1, TRIM38, TMEM33, TZMP1, FYB1, SF3A1, TRAPPC9, ATF6, CNOT8, NEK4, ITPR2, SBNO1, TRA2A, EDEM1, TUBA1A, ARID5B, AFTPH, RGS19, SURF1, CDK16, PPP1CB, RBM42, CNTRL, CCDC82, EMC4, DDX1, PPP1R10, PRPSAP2, UQCRB, MAF1, SPHK1, RNF126, MT-ND5, IRF8, SPG21, E2F1, PDLIM2, ADNP, GSK3B, NSMCE3, C16orf54, ATM, SLC25A43, GGA2, MAP4K1, UBE2H, RPA2, CNOT9, DUSP2, MYO1G, PPP1R18, TRIP11, SGSH, BROX, ACTR3B, STK40, PHF20, AHCTF1, EIF5A, LAT2, NXF3, MORF4L2, ANXA11, ECHDC1, MIER1, TRIM58, SYNM, ITM2C, TXNDC11, NENF, MAN1A2, HACD4, DHX30, RPF1, MRFAP1, HTT, TREM1, VAT1, XPR1, CCNC, MT-ND4L, SLC38A10, ZFAND3, CSNK2A2, CD151, PRAM1, H4C8, MRFAP1L1, ABCA3, ATP2A3, MYL9, NIBAN1, CS, PUM2, TAF3, ATG9A, CD2, NTAN1, METTL9, NCOR2, DTX3L, TBC1D17, IGSF6, CD300A, ST8SIA4, TNFAIP3, NREP, SDHD, CCAR1, CEP63, BRI3, EVI2B, C6orf62, PPP4C, CD3G, TLE3, TMUB1, MPHOSPH8, DHX29, NUP214, NFATC1, CYBA, VPS37B, CYB5R3, SF3A3, ARID5A, CDK19, CTNNBIP1, NAMPT, ISG20, CYC1, SHOC2, EGFL7, MARCKS, PPP6R1, MAGT1, SCN1B, EFHD2, SEPTIN5, PEA15, PTBP1, LAMP1, MNDA, SYF2, EIF3A, RASA3, DNAJB14, CMTM2, UBE2Q1, XYLT2, PKIA, BAZ2B, PIP5K1C, RFLNB, CTSS, CXCR2, FGL2, EPOR, KLF7, THUMPD1, SH2B2, RIT1, GSTA1, SLC9D1, SHARPIN, ORAI1, CASP4, APOL6, TCIRG1, MATK, RGS2, TMEM129, GPR137B, BBX, RSF1, GAA, GLIPR1, EPN1, SELENBP1, BCL11A, PYCR2, SLC30A5, EIF5B, TNIP2, FRMD8, HEMGN, HSPA4, ARPC4, SUMO1, SNAP29, MT-CO1, FBH1, ADH5, TEX9, FADS2, NIPBL, NUDT19, SMG5, MMP24OS, TXNDC12, PIP4P1, TMF1, TAF10, BCL2A1, TSC22D4, U2SURP, JOSD2, NASP, FBXW5, IRF7, SPCS3, JUN, ANKRD12, USP1, IL7R, TNFSF13B, PDE6D, KCND3, EFCAB13, ATP6V1B2, QPCT, EMD, AP1B1, RTN2, MT-ATP8, VMP1, EFNB1, PNPLA2, PSMB4, SNX2, CCDC85B, VASP, NRGN, ARHGEF1, HNRNPA1L3, ADA, MAPKAPK3, CDC123, MXD1, TCERG1, EPB42, TFE3, H3-3B, ZC3H13, MT-ND4, BOD1L1, OFD1, LRPAP1, C1orf198, STON2, GPAA1, CREB5, RAP1GDS1, TNRC6B, ELAVL1, CRLS1, NRBF2, DDX17, SUSD1, COMMD10, NKTR, FBXW11, ARHGAP21, R3HDM4, TTC1, NMI, RAB21, SF3B4, WBP1L, CPPED1, INAFM2, ANKRD9, ANXA1, CIITA, PICALM, C11orf21, RASSF3, SDF4, SREBF2, LENG8, TAB2, PGGT1B, LIPH, HBD, THRAP3, FOXJ2, MAGOHB, EIF4B, ARHGAP17, UBE2D2, NHERF1, ERH, STXBP3, ZER1, MBD4, GNAQ, SF1, SENP5, CLTB, CLEC2B, CHMP2B, CNIH4, ZFP36L2, UNC13D, ARHGAP45, SPI1, TLE5, PFKL, ZNF22, EPRS1, STRN3, YIPF5, HMGN2, BCR, PPIE, POLR2A, ABRACL, TRPC4AP, AKAP17A, MEF2D, PRELID1, CXCL5, DCTN1, SDCCAG8, ARHGAP4, CCR7, NCKIPSD, GALNT2, GUK1, MT-ND1, UBE2B, SCGB1C1, MIA3, TDP2, VTA1, SLC25A37, BIRC3, BCL7B, LRRC59, CHP1, TRIM56, USP31, RMND5A, NDUFB6, WWC3, ACADVL, PRKCSH, SAMD9, HDAC5, PIP4K2A, RNF34, AKIRIN1, CASP3, CAPZA1, APOL2, MAD2L1BP, FPR1, CRAT, TMEM71, FKBP8, CCDC12, ADAM19, UBE2J1, ARRB2, LMBR1, FKBP1B, SAMD14, GRINA, ZNF385D, MED28, ERGIC2, ENTREP3, GOLGA2, OSBP2, SERINC5, ARPC1B, TNFSF10, CALM2, MSL1, YWHAH, NLK, CDV3, VPS51, CACYBP, R3HDM2, PIM3, CAPN1, SCLT1, SEPHS2, ARHGAP15, IKBKG, TRIM13, ODC1, PLCL1, ST3GAL4, PDE2A, GBP2, DGKZ, MGME1, BAG4, PTPN12, HECA, JTB, TBXA2R, NPTN, NME4, HNRNPH1, SAR1A, TESC, ATRX, MPZL3, NFAT5, TLK1, EAF1, KDM5A, ARID4B, CST3, RASAL3, ADIPOR2, NCKAP1, IFIT3, ZNF524, ITGB3, ITGB7, H4C3, GZMA, RNF168, NUP50, IER2, SET, TRIM8, RAB5B, KCNA3, RAP2B, TMCO1, BTG1, GIMAP4, PANK2, GMIP, SEC22B, ARHGAP18, TTC39C, PPM1L, ZNF580, AGO2, ARRDC2, MAN2B1, PCDH9, SCOC, EIF2AK1, DNAJC3, GPSM3, CHST8, STK17B, DNAH12, SAMD9L, MCUB, MIS18BP1, HSD17B11, PHACTR2, KAT2B, HIPK2, MMD, IL6R, UNC119, ZDHHC2, GNA15, MAP3K11, LRP10, ANP32E, CASP2, NR4A1, PPFIA1, AKAP9, NIPA2, RNF8, PIK3R5, TUG1, EXOSC8, TBC1D25, CHD2, NUCKS1, XIRP2, ARMC3, ULK3, ZYX, NGLY1, ATPAF1, RASGRP2, BTBD1, CHRNA2, GOLGB1, RAB1A, USP8, HSF1, GATA2, IFIT2, SIRAL1, TOP2B, POTEE, CDC42SE2, PARP10, KIFC3, WSB2, CA1, RAB32, TPR, GPBP1, HMGA1, NUCB2, C11orf24, NFKBIZ, IL2RB, PRKCD, MAN2C1, TRAF7, GIMAP7, ARHGDIA, JUNB, CDC5L, MAN1A1, FCHO1, TOR1A, RB1CC1, MDM4, SLC9A1, THAP5, MT-ND6, PRKCA, STUB1, MT-CO3, JAML, RALY, VNN2, GPR65, MIDEAS, TNFRSF1B, BRWD3, GPR137

Column: 12020_2020_2523_MOESM5_ESM.xlsx-diff_A_NC-Table_S3_Genes_with_differential_transcript_levels_between_healthy_donor_platelets_and_platelets_of_patients_with_thyroid_adenomas
Caption: GDTLs were identified in platelets of healthy individuals compared to patients with TA (Table **S3**)  Supplementary Table S3
Genes (314): ITGB3, USF2, CMPK1, CNIH4, LARP1, CXCR2, LSM7, RREB1, PRDX2, ZNF580, RSPH9, LSM10, PER1, MS4A6A, IGSF6, ISG20, ATP2A3, LRP10, PIM2, ATP5MJ, CMTM2, SEC22B, CAPG, GIMAP4, NMI, H4C3, PCDH9, RHD, ZFP36L2, TIMM8B, IFIT3, ABRACL, VMP1, RMND5A, AP1G1, PAN3, STRN3, GLRX, H3-3B, HBD, BBX, R3HDM4, PSMB4, KIAA0513, PSMD11, SEM1, COXFA4, ZER1, ANAPC13, ITCH, MAP1B, TREM1, CIRSR, TMEM60, ELOVL7, PRPS2, MYADM, CALM2, RNASE6, SEPTIN5, S100A6, FYB1, CAPZA1, H2AC8, CDC123, EIF2S3, DCLRE1A, ING3, C6orf62, TRAPPC3, H2BC5, CEP63, TRAPPC4, PPP3R1, EGLN3, LCN2, SPCS2, TGFB1, MED12L, GMFG, NEXN, CTNNBIP1, CCDC12, SDCCAG8, LAMTOR2, INTS6, GOLPH3, FPR1, TMEM154, UQCRB, FKBP8, H2BC8, NME4, PCBP1, COA3, TEX9, RAP1GDS1, ADNP, BLVRB, LAMTOR4, NEMF, C1orf162, MICAL1, THRAP3, TSTD1, OSER1, H1-2, PPDPF, ATRX, PIP4K2A, CRISPLD2, ZDHHC2, TXNDC17, NRBF2, SCLT1, SRI, STAU2, WWC3, ZNF385D, U2SURP, CD151, RASSF3, DNAJC8, PHPT1, RDX, BCL10, NOSIP, CDKAL1, EVI2B, PDS5B, DOCK5, CYP20A1, LIPH, DNAAF11, CPT1A, SUSD1, DTX3L, NUP214, EMD, NUCB2, AIP, ALOX5AP, CLEC2D, H4C8, SKA2, MPHOSPH8, SMIM1, RPL36AL, LY96, DCTN3, LRRC8D, NIPBL, VPS29, TRAPPC9, APP, ZYX, RGS2, EAF1, PPCS, HEMGN, EPN1, POTEE, CHMP2A, LST1, RAP2B, EAPP, LCOR, PSMB9, PILRA, SPI1, HNRNPUL1, LMAN2, BAZ2B, MXD1, CACUL1, BCR, NXF3, NDUFC1, PPM1N, PSMB6, KCND3, STAT2, FBXW11, RNF34, CASP4, ARPC4, RIT1, S100A11, NCF2, MAN1A2, TRIM35, PPP3CA, ZFAND3, SCGB1C1, S100A8, SET, PRR7, EFCAB13, IFI6, BROX, UQCR10, EMC3, IFI16, NDUFS4, AHSP, ISG15, PVALB, TNFSF10, ETNK1, CCL4L2, GNAI3, WSB2, PTPN12, MIER1, SRSF6, TLK1, NAMPT, CARD16, TAF12, ANKRD55, TRIM58, PIK3R1, CAMP, PSMB3, LAMP1, PSMA4, BCL2A1, TOP2B, ARPC1B, AQP9, S100A12, PSME2, S100A9, IFIT2, GIMAP7, OSBP2, CRAT, GPR137B, STXBP3, GASK1A, AKAP9, RASA3, DECR1, TSLIG1, OASL, TNFSF13B, P2RY13, CDC42SE2, CYSTM1, SCAF11, APOL2, TXNDC12, CARMIL1, NFAT5, IRF8, DEFA3, NCOA1, RSF1, FAM120A, TAB2, RAP2C, ATRAID, CPNE1, NOP10, PDZD8, RIN2, PPP1CB, SCGB1C2, COPS6, FNIP1, NUDT19, MTIF3, NDUFB6, EMC4, AHCTF1, POMP, TNFAIP3, STON2, CD300A, TRA2A, PSME3IP1, BAZ1A, HNRNPL, NUP50, CDV3, UBE2W, MNDA, CASP2, MAML3, ATG12, CLEC4E, ANP32E, ARF6, SRA1, TMEM71, TSPYL1, RFLNB, CCDC28B, NDUFA8, SLC38A1, DUSP23, G0S2, LMBR1, EAF2, FGL2, UBE2Q1, TRNT1, MSRB1, THUMPD1, SAMD14, TMEM33, EBP, CCDC82, BARD1

Column: 12020_2020_2523_MOESM5_ESM.xlsx-diff_A_NC-Unnamed_1
Caption: GDTLs were identified in platelets of healthy individuals compared to patients with TA (Table **S3**)  Supplementary Table S3
Genes (319): ATP2A3, CASP4, MAN1A2, APOL2, ISG20, ZER1, ARPC1B, RASA3, S100A6, H4C3, POMP, PIP4K2A, PPDPF, STRN3, IFI16, S100A12, LSM10, PIK3R1, CMTM2, PSMD11, PCBP1, TSPYL1, TRNT1, DUSP23, DOCK5, TMEM71, RAP1GDS1, NOP10, IGSF6, CD300A, TREM1, NCF2, TRIM35, PSMB9, EPN1, ITCH, PPP1CB, MICAL1, TMEM60, EFCAB13, ATP5MJ, RGS2, GOLPH3, CCDC12, DECR1, NEXN, PRR7, RIT1, CIRSR, ELOVL7, ZFP36L2, NIPBL, TSLIG1, LAMTOR4, THRAP3, MS4A6A, IFIT3, SDCCAG8, DCLRE1A, C1orf162, TNFSF13B, PVALB, CCDC28B, ARF6, CRAT, VMP1, VPS29, ZYX, POTEE, RAP2C, SEC22B, SRI, PAN3, NDUFA8, GLRX, SEM1, ATRX, BBX, PPP3CA, TRA2A, TRAPPC3, CYP20A1, RNASE6, EGLN3, TEX9, DTX3L, CAMP, CALM2, GNAI3, CLEC2D, PSME3IP1, S100A8, MYADM, COA3, STAT2, PSMB4, ING3, FBXW11, ANAPC13, CTNNBIP1, AIP, TRAPPC4, CAPZA1, IFI6, MAML3, TSTD1, PSMB3, LARP1, PER1, CARD16, P2RY13, ABRACL, ETNK1, SCGB1C2, CRISPLD2, EAF2, ANKRD55, RDX, USF2, CYSTM1, LCOR, ZDHHC2, HNRNPL, RHD, KIAA0513, GMFG, CDKAL1, LMBR1, ZFAND3, KCND3, FKBP8, H2AC8, INTS6, TNFSF10, OSER1, BCL10, AHSP, TNFAIP3, TMEM154, NFAT5, LST1, FYB1, BAZ2B, NAMPT, S100A11, EAF1, DCTN3, NXF3, PPCS, LRRC8D, TOP2B, MED12L, FPR1, MNDA, PPP3R1, ARPC4, EAPP, EVI2B, ATRAID, CLEC4E, FNIP1, TRAPPC9, PTPN12, LIPH, GIMAP7, RPL36AL, BCR, UQCR10, BCL2A1, BAZ1A, IRF8, SLC38A1, DNAAF11, MTIF3, MAP1B, SRSF6, ANP32E, AP1G1, SAMD14, ALOX5AP, MT-CO1, TGFB1, EBP, SCNM1, AKAP9, NRBF2, SET, CCDC82, C6orf62, LSM7, LAMTOR2, GIMAP4, TRIM58, CDV3, TMEM33, G0S2, TAB2, FGL2, UQCRB, H3-3B, MXD1, MT-ND4L, PILRA, EMC4, ADNP, FAM120A, MT-CO3, LCN2, PHPT1, TLK1, COPS6, BROX, RREB1, NMI, PIM2, GPR137B, EMC3, PRPS2, PCDH9, EMD, RSF1, RFLNB, OASL, WWC3, NOSIP, H1-2, DEFA3, STXBP3, TIMM8B, MT-ATP8, TXNDC17, MIER1, SPI1, SCAF11, SCLT1, ZNF580, NDUFB6, CEP63, ISG15, NDUFC1, CXCR2, BLVRB, CHMP2A, APP, MPHOSPH8, CPNE1, LAMP1, NDUFS4, LY96, PDS5B, SEPTIN5, NME4, COXFA4, CARMIL1, WSB2, STON2, ATG12, RASSF3, RSPH9, AQP9, H2BC5, UBE2Q1, UBE2W, NUDT19, THUMPD1, CASP2, ZNF385D, GASK1A, IFIT2, CCL4L2, NUP214, AHCTF1, BARD1, HEMGN, NUCB2, ITGB3, TAF12, PRDX2, OSBP2, HBD, PSME2, TXNDC12, SPCS2, SRA1, PSMA4, SKA2, CAPG, NEMF, CDC123, RMND5A, SMIM1, MSRB1, PDZD8, LMAN2, R3HDM4, H4C8, RIN2, DNAJC8, HNRNPUL1, PPM1N, SUSD1, STAU2, PSMB6, LRP10, RAP2B, U2SURP, CNIH4, RPSA2, S100A9, EIF2S3, SCGB1C1, NCOA1, CDC42SE2, NUP50, CD151, CPT1A, CACUL1, RNF34, CMPK1

Column: 12020_2020_Article_2523.nxml--Ensembl_gene_ID
Caption: Initially, **2**  Genes with differential transcript levels between healthy donor platelets and TEPsABCA3ABRACLAC004053.1AC005332.9AC007342.3AC007537.1AC009971.1AC012560.1AC020571.1AC023157.3AC027309.2AC074327.1AC090409.1AC090409.2AC090615.1AC093627.6AC104083.1AC114491.1AC127502.2AC243960.1AC245297.3ACADVLACTBP2ADAADGRG1ADIPOR2ADMADNPAEBP2AESAHCTF1AHSPAKAP17AAKAP9AKT3AL031590.1AL035071.1AL158206.1AL365361.1AL603840.1ALOX5APANAPC13ANGPT1ANKDD1BANKRD9ANP32EANXA11AP000547.3AP001636.1AP003068.2AP1B1AP1G1AP2A1AP5Z1APOL2APOL6AQP10AQP9AQRARF6ARHGAP17ARHGAP18ARHGAP21ARHGAP27ARHGAP32ARHGAP4ARHGAP45ARHGDIAARHGEF1ARID4BARID5AARID5BARPC1BARPC4ARRB2ARRDC2ASAP2ATG9AATP2A3ATP6V1DATPAF1ATRXATXN1BAG4BARD1BAZ1ABAZ2BBBXBCL10BCL2A1BCL7BBCRBIRC3BLVRBBOD1L1BPTFBRIX1BROXBTBD1BTF3L4C11orf24C12orf75C14orf2C16orf54C1orf198C5orf22C6orf62CA1CACUL1CALM2CAMPCAMTA2CAPN1CAPZA1CARD16CARMIL1CASP2CASP3CASP4CBLL1CCDC12CCDC175CCDC18CCDC69CCDC82CCDC85BCCL4L2CCR7CD151CD2CD3GCD7CDC123CDC42CDC42SE2CDIPTCDK16CDK19CDKAL1CDV3CEACAM3CEACAM4CEP162CEP63CHD6CHI3L1CHMP2ACHP1CHRNA2CHST8CIITACIR1CLCCLEC2BCLEC4ECLEC7ACLPTM1CMPK1CMTM2CMTM3CNIH4CNOT9CNTLNCOA3COMMD10COTL1COX6A1P2CPPED1CRATCREB5CREG1CRISPLD2CRLS1CSCSGALNACT2CSNK1DCSNK1G3CSNK2A2CTNNBIP1CTTNCWC22CXCL1CXCR1CXCR2CYSLTR1DAPP1DCLRE1ADCTN1DCUN1D1DDX11L1DECR1DEFA3DEPDC5DGKZDHX30DIMT1DLGAP4DNAH12DNAJC3DOCK2DOCK5DTX3LDUSP14DUSP2DYRK1AE2F1EAF1EAF2EFCAB13EFNB1EHMT1EIF2AK1EIF2S3EIF4BELAVL1ELMSAN1ELOVL7EMC4EMDEPORERHERO1AETNK1EVI2BEXOSC8FADS2FAM118BFAM120AFAM120BFAM189BFAM198AFAM213BFBXL20FBXW11FBXW5FCGR3BFEZ2FFAR2FGL2FKBP3FKBP8FNIP1FOXJ2FPR2FRMD8FYB1G0S2GAAGAKGALNT2GAPTGAS2L1GBP1GBP2GCAGGA2GIMAP4GIMAP7GIT2GLUD1GMIPGNA15GNAQGNB2GOLIM4GOLPH3GPBP1GPN1GPN3GPR137GPR137BGPR65GRINAGRK6GSRGSTA1GSTA6PGTF3C1GZMAH3F3BHACD4HBDHBMHCAR2HCFC1HDHD5HECAHEMGNHGSHIKESHIHIST1H2BGHIST1H4CHIST1H4HHIST1H4IHMGA1HMGB1P5HMGN1P38HMGN2HMGN2P3HNRNPH1HNRNPUL1HPCAL1HSF1IER2IFI16IFIT1IFIT2IFIT3IGF1RIGFBP2IGHA2IGHG1IGLV1–44IGSF6IL1BIL1R2IL1RNIL2RBIL7RIMPDH1INAFM2ING1INPP5DIRF7IRF8ISG20ITGA2ITGB3ITGB7ITM2CITPK1JOSD2JUNJUNBKAT2BKCNA3KCNAB2KCND3KCNJ15KCNJ2KDM3BKDM5AKIAA2026KIF20BKIFC3KLF10LAMP1LAMTOR4LARP1LCORLDLRAP1LENG8LILRA4LINC02384LIPHLMBR1LPAR6LRG1LRP10LRRC6LRRC8BLRRC8DLY86-AS1LY96MAD2L1BPMAF1MAGOHBMAML3MAN1A2MAN2B1MAN2C1MAP1BMAP2K1MAP4MAPKAPK3MARCKSMATKMBD4MED12LMED15MEF2DMFSD2BMGAT5MGRN1MICAL1MIER1MINK1MKL1MMDMMP24OSMNDAMOB2MPHOSPH8MPSTMPZL3MRFAP1MRFAP1L1MSL1MTATP6P1MT-ATP8MTCH1MT-CO1MTCO1P12MT-CO3MTM1MT-ND1MTND2P28MT-ND4LMT-TEMT-TFMT-TL1MT-TPMT-TTMT-TVMXD1MYADMMYO1GNAA15NABP1NADK2NAMPTNAMPTP1NASPNCF2NCKIPSDNCOA1NDST1NDUFA12NDUFA4NDUFB6NEMFNFAT5NFATC1NFIL3NFKBIZNIPA2NIPBLNKTRNLKNME4NMINOP53NPTNNR4A1NRBF2NREPNRGNNSMCE3NTAN1NUCB2NUCKS1NUDT19NUP214NUP50NXF3OASLODC1OGFROR2W3OR7E94PORMDL3OSBP2P2RY13PAFAH1B2PAN3PAQR7PARP10PCBP1PCDH9PCED1B-AS1PCTPPDE2APDE6DPDGFCPDS5BPDZD8PEA15PER1PFKLPGAM1P8PGGT1BPHACTR2PHF1PHYKPLPICALMPIK3R1PIK3R5PIM3PIP4K2APIP5K1CPITPNC1PKIAPLAURPLCL1PLD4PLOD1PLXNB3PMLPNPLA2PNPLA6POLR2APOT1-AS1POTEEPPDPFPPFIA1PPIEPPP1CBPPP2CAPPP2CBPPP3CAPPP3CCPPP4CPPP6R1PPP6R3PRA [...]
Genes (690): TGFBR3, RGL4, FBXW5, FBXL20, CRISPLD2, DHX30, CDV3, MIDEAS, TXNDC12, GAS2L1, ISG20, UBE2Q1, KDM3B, PCBP1, CHST8, SYF2, PLCL1, HGS, CDC42SE2, CCDC85B, SCAF11, LILRA4, NKTR, EMC4, CLEC7A, FPR2, ANGPT1, TLK1, MED15, COMMD10, ANKDD1B, PRKCD, C6orf62, IGF1R, MED12L, MATK, GSR, OR2W3, FOXJ2, TIMM8B, COA3, PAQR7, SEPTIN5, MAP1B, CSNK2A2, AP5Z1, SRSF6, ARID4B, IRF7, CARD16, SPG21, HEMGN, INPP5D, AEBP2, CAMP, TATDN3, SAMD9, PER1, GMIP, TDP2, EAF2, BPTF, CDC42, HACD4, XBP1, TSPYL1, NMI, PPP2CB, GAA, CLPTM1, SPI1, IFIT2, TMEM59, ERH, LRRC8B, EVI2B, DTX3L, SIRPA, BTF3L4, TNFSF10, PSME4, PFKL, MPHOSPH8, ZDHHC7, PHYKPL, RHD, CNTLN, AQP9, ZNF524, TMEM154, ABCA3, SUGT1, BCL7B, PAN3, COXFA4, DNAAF11, HBD, TCIRG1, HBM, PXT1, C12orf75, VPS51, ZER1, TMEM33, NUCB2, ZNF22, RMND5A, SMG5, HCAR2, KCNJ2, ARHGAP17, ZFAND3, CWC22, PPP6R3, DYRK1A, SPHK1, RAB5B, RNASET2, SNN, AP1G1, EPOR, LRRC8D, SSBP3, LRG1, SEC22B, TRIM13, GRINA, PIP4K2A, PRPS2, FAM120B, MPST, PPP1CB, VASP, PCDH9, C16orf54, RAP2C, TAB2, CHP1, ITGB3, P2RY13, DIMT1, ARHGAP18, TMEM248, SLC25A43, RGS19, IL7R, ASAP2, RAP2B, STON2, GCA, OGFR, IL1RN, NIPA2, RREB1, ITM2C, HNRNPUL1, ANP32E, SCLT1, FEZ2, WBP4, SERINC5, IMPDH1, SUN2, CREG1, NAA15, NADK2, RASGRP2, YTHDF3, CEACAM4, AHCTF1, H3-3B, MAP4, GGA2, H2BC8, ZNF385D, H4C8, SLC35E2B, CCDC12, RSF1, GZMA, ZYX, WBP1L, ADGRG1, SLC30A7, TYK2, GTF3C1, AHSP, UBE2J1, VAT1, IGSF6, FGL2, MNDA, VNN2, RNF40, CASP2, JOSD2, ARHGAP32, SKA2, IRF8, ST8SIA4, RASGEF1B, ETNK1, TAF3, BAZ2B, LDLRAP1, PPP3CA, PRKCA, TREM1, USP1, CHMP2A, EXOSC8, CACUL1, HSF1, CS, RASAL3, ARPC1B, SLC38A1, CDK19, NFAT5, PIP5K1C, ANXA11, NUP50, TMEM242, HPCAL1, SNRNP70, PROSER1, NUP214, TRAPPC9, TTC1, GPR137B, HMGA1, DUSP14, PCTP, MSL1, RAB11B, NCKIPSD, PML, EIF2AK1, SAMD9L, PDGFC, PITPNC1, DEPDC5, ARID5B, POLR2A, ITGB7, GNA15, TIAL1, CNIH4, CEP63, FNIP1, GNB2, ODC1, GPN3, EMD, GPN1, PPDPF, SET, RPA2, GIT2, MAML3, NRBF2, SMC4, ZFP36, TRIP11, FCGR3B, CEACAM3, PEA15, HDHD5, ADM, GPR65, ARHGEF1, SNAP29, ELAVL1, RTN2, NTAN1, CIRSR, TESC, NXF3, PIM3, CCL4L2, SIRAL1, APOL2, ERO1A, TCERG1, TSC22D4, MARCKS, MTM1, TGFB1, R3HDM4, TMEM41B, HECA, PLD4, ATP2A3, G0S2, KCNJ15, HNRNPH1, PPP2CA, JUNB, ADIPOR2, ARHGAP21, ARRDC2, TRA2A, TRIM8, PGGT1B, ARRB2, BTBD1, GRK6, CD3G, PTPN12, MGRN1, SEC61A1, CD151, MGAT5, PICALM, PTBP1, TBL1XR1, NUDT19, EHMT1, NDUFB6, ALOX5AP, RAP1GDS1, IFI16, CAPN1, TOB1, PIK3R5, GPBP1, CDC123, PKIA, TMEM245, CD2, SELL, ARF6, ACADVL, KIFC3, GLUD1, PPP4C, RIN3, ARHGAP45, OSBP2, RNF166, CSGALNACT2, FYB1, WFDC3, RSPH9, CXCL1, BOD1L1, DOCK2, ORMDL3, ARHGAP4, ZC3H13, YIPF5, EFCAB13, PLAUR, TNIP1, NABP1, TMEM71, IFIT1, MRFAP1L1, PDE2A, CCDC18, LRP10, CCDC82, MRFAP1, FAM120A, GALNT2, IL1B, CXCR1, PRKCSH, TEX9, CALM2, SDF4, ING1, GNAQ, SLC30A5, BAG4, LPAR6, TRABD, MXD1, CA1, FRMD8, TNFAIP3, RNF168, CNOT9, SDCCAG8, CMTM2, AQR, PARP10, LARP1, TKFC, SAP18, CAMTA2, E2F1, NSMCE3, MPZL3, CLEC2B, MOB2, PIK3R1, TRPC4AP, BBX, VMP1, NR4A1, SLC44A2, QPCT, CHI3L1, SELENBP1, CDKAL1, ATP6V1D, CSNK1G3, DUSP2, NEMF, MAF1, U2SURP, SAR1A, ULK3, FKBP3, LMBR1, RAB21, RNF13, UBE2H, KCNA3, TNFRSF1B, TRIM58, RBPMS2, VPS37B, TFE3, BCL10, TMC8, PPP3CC, CREB5, SEM1, PLOD1, MYO1G, SPCS2, CBLL1, CD7, CAPZA1, IL1R2, SOCS3, CLC, LAMP1, SLC4A1, TLE3, SUMO1, CCDC69, CARMIL1, RIN2, STRN3, DGKZ, BAZ1A, FFAR2, MINK1, MTCH1, NASP, MAN1A2, ATRX, SCGB1C1, NREP, CMTM3, CTNNBIP1, UACA, EFNB1, NRGN, MICAL1, PRR7, MBD4, TOP2B, SF3A2, SF3A1, LENG8, CASP4, ARHGDIA, TIPE2, DNAJC3, TM7SF3, ARID5A, USP7, PRAM1, NDUFA12, UQCR10, LIPH, PNPLA2, MAN2C1, IGFBP2, ITGA2, USP8, HCFC1, CEP162, CMPK1, S100A11, DCTN1, HIKESHI, CIITA, ATXN1, GIMAP7, NME4, MAP2K1, GOLIM4, TNRC6B, UNC13D, SYNM, CDIPT, BLVRB, NUCKS1, BCL2A1, MIER1, SRP54, STUB1, MAPKAPK3, TBC1D17, WSB2, RGS2, FKBP8, SCN1B, ANAPC13, SLC25A37, DECR1, CRAT, RNF126, EIF2S3, DAPP1, CHRNA2, MFSD2B, GAK, TMCO1, AQP10, PRDX2, SAMD14, H4C9, R3HDM2, AKT3, RFLNB, MRTFA, BCR, TOR1AIP2, NOP53, OASL, RNF11, ZDHHC2, NCF2, NFATC1, GBP1, CPPED1, GIMAP4, ATPAF1, PTPA, STK40, CSNK1D, ITPK1, SNX27, SKIL, H4C3, TYMP, IER2, BRIX1, TRAT1, UQCRB, PSMB4, GAPT, ELOVL7, SUSD1, KLF10, LAMTOR4, TMUB1, POTEE, BRD10, WDFY4, PURA, IFIT3, NDST1, CYSLTR1, TUG1, AP2A1, TLE5, RASSF3, BROX, CASP3, STAU2, GOLPH3, PHF1, SEPTIN1, CXCR2, NPTN, SEPHS2, KDM5A, MMP24OS, HMGN2, SRC, UBE2B, AKAP17A, SF1, ANKRD9, PUM2, LY96, THAP5, SREBF2, GPR137, KCNAB2, TMA7B, IL2RB, MAD2L1BP, ZC3HAV1, NFIL3, EAF1, PNPLA6, JUN, MAGOHB, ZAP70, CLEC4E, ENTREP3, RSBN1L, AP1B1, ZNF580, USP31, CDK16, MAN2B1, CRLS1, PLXNB3, C1orf198, KIF20B, GASK1A, CHD6, RNASE6, BARD1, EIF4B, NLK, DOCK5, KCND3, GBP2, MYADM, PDE6D, DCLRE1A, APOL6, NIPBL, TRAPPC3, PPIE, TOP1, PRXL2B, RALY, LCOR, ADNP, NFKBIZ, COTL1, PSMA4, USF2, FADS2, VPREB3, ZFP36L2, ADA, C11orf24, DLGAP4, WWC3, CCDC175, SLC9A1, CTTN, SYTL1, NCOA1, RASA3, KAT2B, STK17B, RIT1, FBXW11, SYMPK, DCUN1D1, PPP6R1, PDZD8, NAMPT, PPFIA1, MMD, RAP2A, C5orf22, DEFA3, DNAH12, ARHGAP27, ARPC4, CCR7, PHACTR2, PDS5B, MEF2D, TMF1, ATG9A, INAFM2, TMEM129, PAFAH1B2, THUMPD1, SOAT1, AKAP9, ATP5MJ, GSTA1, BIRC3, ABRACL

Column: 12020_2020_Article_2523.nxml--Gene_name
Genes (693): CLEC2B, PDGFC, TNFAIP3, IER2, NTAN1, AHSP, WBP1L, PPDPF, ARHGEF1, ERO1A, HEMGN, PRXL2B, R3HDM2, MAP4, MTCH1, CD2, RMND5A, BRD10, FKBP3, TNIP1, VAT1, ISG20, TSPYL1, TIMM8B, ARID4B, SERINC5, NFKBIZ, SEC61A1, NAMPT, RAB21, CHD6, TAB2, STK17B, EIF2S3, GPR137, IFIT1, TLE5, MOB2, ING1, TIPE2, MAF1, BROX, PLCL1, ANKRD9, CD3G, PER1, LENG8, TYMP, C12orf75, TNFSF10, PHF1, OR2W3, NOP53, MAPKAPK3, WDFY4, GPN3, IFIT3, TOB1, ZDHHC2, WFDC3, COA3, SMC4, ZAP70, ERH, PHACTR2, TGFBR3, TBL1XR1, PDZD8, TFE3, AP2A1, RAP1GDS1, CREG1, HSF1, RIN2, GCA, RASAL3, TMEM41B, MEF2D, LRRC8B, BBX, PSMA4, MGAT5, SNAP29, H3-3B, GBP1, CIRSR, SPG21, BRIX1, CAPN1, LMBR1, CDC123, RGS2, TOP1, PPP1CB, RAB5B, ABRACL, NASP, RBPMS2, PPP6R3, MAML3, RASGRP2, DOCK2, USP7, TRIM58, TMEM242, KDM5A, RNASE6, UBE2J1, UNC13D, IMPDH1, OASL, ANP32E, VPREB3, SCGB1C1, EIF4B, IGSF6, TM7SF3, EXOSC8, SUGT1, PIK3R5, HACD4, HNRNPUL1, PPP3CA, FRMD8, GPBP1, MMD, ARID5B, GOLIM4, CNIH4, ENTREP3, CXCR1, HPCAL1, ACADVL, ZNF22, BOD1L1, ATP5MJ, MICAL1, JUNB, PRKCSH, ZDHHC7, CLPTM1, NPTN, PDS5B, CTNNBIP1, FBXW11, TMEM71, UACA, IFI16, ASAP2, CIITA, CD151, ANXA11, CNTLN, DUSP14, ELOVL7, RNASET2, HNRNPH1, DEPDC5, PPP6R1, GIT2, CMPK1, BARD1, PAFAH1B2, EMC4, PML, COTL1, ITGB7, SKIL, DEFA3, IFIT2, SAMD9, CHP1, AKAP17A, CBLL1, NCKIPSD, FPR2, SLC25A43, PIP5K1C, TRAPPC3, TMUB1, CAMTA2, PPFIA1, TREM1, LRRC8D, MAD2L1BP, SYNM, CXCL1, PPIE, E2F1, ATP6V1D, CDC42, AQP10, PGGT1B, DNAH12, SYMPK, CASP3, FBXW5, TMEM248, RAP2B, PAQR7, BCL7B, MRFAP1, SOCS3, SIRAL1, OSBP2, ADA, UQCR10, GNA15, GGA2, DNAAF11, VNN2, R3HDM4, STK40, SLC4A1, GPR65, QPCT, AQR, GLUD1, LAMTOR4, SCAF11, CNOT9, PRDX2, MINK1, MIER1, TATDN3, RASA3, KAT2B, H4C8, KCNAB2, AEBP2, CCDC175, TRAT1, STAU2, SIRPA, HBD, RFLNB, SPI1, H4C9, P2RY13, TTC1, TNRC6B, TRPC4AP, ARRDC2, SUMO1, THUMPD1, CALM2, PRR7, ZNF524, CEACAM4, PITPNC1, ATP2A3, STUB1, DCLRE1A, NUP214, CARD16, TXNDC12, ARHGAP32, C6orf62, GAPT, POTEE, ARID5A, NUCB2, STRN3, FADS2, PPP3CC, ANGPT1, PLAUR, PTPN12, CAMP, CTTN, SAR1A, PLOD1, TNFRSF1B, ZER1, MPZL3, KCNA3, AKT3, ORMDL3, HDHD5, SRC, TMEM129, ARHGAP17, NMI, SNX27, DGKZ, CWC22, PPP2CB, HMGA1, CAPZA1, VASP, CSNK1G3, FYB1, ULK3, RAB11B, SKA2, ARHGAP45, GALNT2, RASGEF1B, TBC1D17, SLC30A5, GSTA1, JUN, SPHK1, MT-CO1, CACUL1, NFATC1, MED12L, PTPA, SCN1B, TRAPPC9, G0S2, RTN2, MRTFA, ST8SIA4, CSNK1D, CLEC4E, TIAL1, ITM2C, NKTR, PSME4, RREB1, PEA15, SUN2, SEPHS2, FEZ2, NXF3, ELAVL1, PIP4K2A, ADM, RGS19, DHX30, RNF166, NUP50, CYSLTR1, CD7, BCL2A1, GTF3C1, PLD4, BAZ2B, FKBP8, MAN2B1, CS, TCIRG1, IL7R, ATRX, RSBN1L, THAP5, TLE3, RNF13, HCAR2, AP1B1, GRINA, TDP2, NIPBL, CXCR2, ADNP, BAG4, TRA2A, HCFC1, SF3A1, IL1RN, RAP2C, TEX9, INAFM2, AP1G1, TMF1, IL1R2, MSL1, LIPH, PSMB4, CLEC7A, NSMCE3, SAP18, YTHDF3, XBP1, SF1, INPP5D, CHMP2A, ETNK1, SDF4, MRFAP1L1, HMGN2, CDIPT, PRAM1, YIPF5, RNF168, SEPTIN1, ATPAF1, PDE6D, GIMAP7, SLC30A7, ABCA3, ARHGAP4, SYTL1, NRGN, MFSD2B, KDM3B, MT-ND1, CSNK2A2, EFNB1, PICALM, MYO1G, RASSF3, GAA, SLC44A2, SAMD9L, PCBP1, RGL4, ZYX, RSF1, MAN2C1, NME4, TMCO1, CASP4, UBE2Q1, CHI3L1, CPPED1, FAM120A, LAMP1, PIK3R1, WWC3, MAGOHB, COXFA4, PNPLA6, SET, HBM, UBE2B, MAP1B, SNRNP70, SPCS2, MPHOSPH8, ZNF580, VPS37B, SOAT1, LPAR6, GOLPH3, ANAPC13, CCR7, ODC1, AQP9, GNB2, ARF6, BTF3L4, SLC35E2B, HIKESHI, FCGR3B, IGFBP2, GPN1, NRBF2, KIF20B, FBXL20, GAS2L1, DECR1, TESC, NADK2, PURA, PKIA, KCND3, KIFC3, LILRA4, EHMT1, PCTP, BPTF, ARRB2, ARHGAP18, UQCRB, SMG5, PXT1, NLK, POLR2A, ITPK1, GNAQ, APOL2, CDK19, USP1, CCDC18, TKFC, TLK1, IL1B, TMEM59, OGFR, ITGA2, LCOR, SREBF2, CRLS1, JOSD2, CCDC82, MT-CO3, H4C3, NAA15, CA1, MTM1, RALY, CCDC69, MARCKS, EAF2, DYRK1A, CRAT, NUDT19, CDKAL1, LRP10, GRK6, RSPH9, ATXN1, C5orf22, RNF126, CCL4L2, NEMF, TGFB1, SAMD14, TYK2, TRIM13, BTBD1, DNAJC3, GASK1A, CEP63, SUSD1, PHYKPL, PARP10, SSBP3, MT-ATP8, MNDA, MAP2K1, CREB5, MMP24OS, AHCTF1, CCDC12, CHST8, GPR137B, TOP2B, DOCK5, UBE2H, GAK, PAN3, ITGB3, SF3A2, EMD, PROSER1, NCF2, CDK16, WSB2, CASP2, SLC9A1, IL2RB, C16orf54, DTX3L, ZC3HAV1, COMMD10, NFIL3, KCNJ2, TCERG1, LRG1, CMTM2, NDUFB6, PRPS2, RIT1, S100A11, C1orf198, MT-ND4L, ARPC1B, TOR1AIP2, RNF11, SCLT1, NDST1, CRISPLD2, SELL, VMP1, TSC22D4, PNPLA2, USP31, EPOR, ZFP36, EFCAB13, ATG9A, ADIPOR2, NUCKS1, MED15, CMTM3, DCUN1D1, TRIP11, VPS51, PPP4C, ARHGAP27, STON2, IGF1R, BIRC3, BCR, NIPA2, PCDH9, ARHGDIA, ARPC4, CCDC85B, FNIP1, SELENBP1, EVI2B, CARMIL1, SLC25A37, ZNF385D, DIMT1, TRABD, CEP162, IRF8, TMEM33, DUSP2, KLF10, NFAT5, MATK, SDCCAG8, FAM120B, NR4A1, MYADM, NABP1, LDLRAP1, SEM1, U2SURP, PRKCD, MXD1, DAPP1, SRP54, ADGRG1, ZFAND3, DCTN1, CEACAM3, PTBP1, PUM2, ZFP36L2, GSR, USP8, MAN1A2, LY96, PIM3, MIDEAS, RNF40, CDC42SE2, PDE2A, DLGAP4, BLVRB, FGL2, RPA2, AKAP9, PFKL, CLC, SNN, HECA, CDV3, AP5Z1, NREP, TRIM8, TAF3, NDUFA12, ALOX5AP, GIMAP4, TMEM245, KCNJ15, BCL10, SEPTIN5, PPP2CA, LARP1, FOXJ2, USF2, TMC8, ARHGAP21, ZC3H13, MGRN1, CSGALNACT2, SYF2, GZMA, C11orf24, EAF1, CHRNA2, GMIP, APOL6, RIN3, NCOA1, BAZ1A, WBP4, TUG1, MPST, GBP2, HGS, MBD4, PRKCA, RAP2A, EIF2AK1, IRF7, ANKDD1B, FFAR2, SEC22B, RHD, PLXNB3, SLC38A1, SRSF6, TMEM154
